Paper: PMC8673543
Gene lists read by software from the paper's tables and supplementary files (Rummagene). Names were converted to human gene symbols, whatever the organism studied; row order is not kept.

Column: jnd-8-jnd210715-s002.xlsx-Template-Unnamed_19
Caption: Supplementary File 3  Click here for additional data file
Genes (16): ACAD9 AIFM1 COQ2 COQ4 EARS2 ETHE1 MT-ATP6 MT-ND1 MT-ND3 MT-ND5 MT-ND6 PDHA1 POLG SLC19A3 SUCLA2 SURF1
